Paper: PMC4184842 (part 2 of 2)
Source: Rummagene, which extracts columns of genes from supplementary tables. Genes are given as human symbols even where the study used another organism, and not in the table's order.

Column: pone.0109533.s009.xls-Table_S6-Unnamed_1
Caption: an elevated number of genes that persisted in the presence of IL-4 in CLL (**Table S6**)  Gene expression changes induced by culture not counteracted by IL-4 in CLL. (XLS)  Click here for additional data file
Genes (1060): AARS1, ABCA6, ABHD2, ABL1, ACKR3, ACO1, ACOX1, ACSL6, ADAMTS18, ADARB1, ADGRG1, ADIPOR2, ADNP, ADPRHL1, AFG2B, AGGF1, AGPS, AHNAK, AHRR, AIF1, AJUBA, AK5, AKAP11, AKT3, ALAS1, ALDH1A1, ALG1, ALG10, ALG10B, AMMECR1L, ANKFY1, ANKRD35, ANKRD42, ANKRD45, ANKRD46, ANKRD50, AOPEP, AP1S1, AP1S3, AP3M2, APC, APOBEC3A, APOBEC3B, APOBEC3G, AREG, ARFIP1, ARHGAP25, ARHGAP31, ARHGAP44, ARHGEF18, ARID5B, ARL10, ARL11, ARL13B, ARL6, ARMC8, ARMC9, ARMH3, ARRB1, ARSK, ASCC3, ASCL2, ASF1A, ASGR1, ASGR2, ASPHD2, ATAT1, ATG12, ATG4C, ATP11C, ATP13A3, ATP6V1C1, ATPSCKMT, ATXN3, AURKA, AURKC, B3GAT1, B4GALNT4, BBIP1, BBS10, BBS12, BCCIP, BCLAF1, BCO2, BCOR, BET1, BFSP1, BNC2, BOLA1, BRMS1L, BRSK1, BST1, BUB1, BUB1B, BYSL, C11orf21, C12orf60, C14orf119, C18orf54, C19orf38, C1orf216, C1orf74, C2CD3, C5orf24, C5orf34, C7orf25, C9orf40, C9orf72, CABLES1, CACNA2D3, CAMSAP1, CASK, CAT, CATSPER4, CAVIN2, CBLL1, CBS, CBY1, CCDC121, CCDC126, CCDC127, CCDC142, CCDC18, CCDC57, CCDC59, CCDC68, CCDC71L, CCDC90B, CCND3, CCNT2, CD14, CD160, CD163, CD300A, CD300LF, CD33, CD69, CD84, CD96, CDC37L1, CDC42, CDCA4, CDH23, CDKN2D, CEBPD, CENPQ, CEP162, CEP44, CEP76, CETN3, CFAP184, CFAP251, CFAP44, CFAP69, CFD, CHAC2, CHAMP1, CHD7, CHRNA5, CHRNB1, CHST11, CHST14, CIRBP, CISD1, CITED4, CKAP2L, CKAP5, CLBA1, CLCC1, CLEC12A, CLEC12B, CLEC2D, CLEC4D, CLEC4E, CLEC4M, CLEC7A, CLK4, CLN5, CLPX, CLTC, CMTR2, CNST, CNTFR, CNTNAP2, COG2, COL13A1, COQ3, COQ9, CPNE5, CPVL, CRACR2A, CREB3L2, CREB5, CREM, CRK, CRNKL1, CRYZL1, CSNK1G1, CSRNP1, CST3, CST5, CSTA, CTAG1A, CTNNAL1, CTSW, CTTNBP2NL, CUL3, CUZD1, CX3CR1, CYCS, CYP2E1, CYP4B1, CYP51A1, CYSLTR2, CYSTM1, DARS2, DAZ2, DBT, DCAF7, DCBLD2, DCLRE1C, DCPH1, DDIT4, DEFA6, DESI2, DHFR2, DIP2B, DLK2, DMAC1, DMD, DNAAF10, DNAAF2, DNAI2, DNAJC21, DNAJC28, DNASE1L2, DPF3, DPY19L1, DPY19L3, DPY19L4, DRC10, DSC3, DTWD2, DUOX2, DUSP1, DUSP5, DVL3, DYNLL1, DYNLL2, DYSF, E2F2, E2F6, EAF2, EARS2, ECE1, ECM1, ECPAS, EDC3, EDN2, EEF1D, EEF2KMT, EEIG2, EFHD2, EGR1, EID3, EIF2S2, EIF4G3, EIF5, ELFN2, ELMOD2, ELP2, ENDOU, ENTPD7, EPB41L4A, EPM2AIP1, ERAP1, ERCC4, ERI1, ERLIN1, ESD, ETNK1, ETS1, EXOC5, EYA3, F13A1, F8, FABP3, FAM135A, FAM20B, FAM217B, FAM3C, FAM43A, FANCF, FASTKD2, FBXL13, FBXL4, FBXW2, FCGR3A, FCN1, FCN2, FCRL5, FEM1B, FERRY3, FILIP1L, FKBP4, FKBPL, FLCN, FMNL3, FOLR3, FOS, FOSB, FOXD4, FPGT, FPR1, FUBP1, FXR1, FYB1, FZD5, GABPB1, GALNT2, GART, GAS2L1, GASK1B, GCLM, GDPD1, GEMIN6, GGA2, GLMN, GLRA3, GLS, GLT1D1, GMFB, GMNN, GNLY, GNPDA1, GNPDA2, GOLGA8M, GOLPH3L, GON7, GPA33, GPATCH2L, GPBAR1, GPR157, GPR180, GPR19, GPR65, GPX3, GRB2, GRIA4, GRIK2, GRK2, GRPEL1, GSDME, GSKIP, GSTA4, GSTP1, GTF2A1, GTF3C4, GXYLT1, GZMA, GZMB, GZMH, GZMK, H3C11, HAUS2, HAUS3, HDAC10, HERC3, HEY2, HGS, HGSNAT, HK3, HLA-DOB, HMGCR, HMMR, HNRNPL, HOMEZ, HP, HPS1, HSD17B6, HSD17B7, HSPA1A, HSPA4, HSPA5, HSPH1, HUS1B, HYAL1, HYLS1, ICE2, IDH1, IFNAR2, IFNG, IGFBP7, IGIP, IKBIP, IKZF1, IL13, IL21, IL32, ILRUN, ING3, INPP5A, INTS2, IREB2, IRF2BP2, ITGA6, ITGAM, ITGB2, ITGB3, ITIH5, ITPKB, JADE2, JMJD1C, JRK, JRKL, JUNB, KAT6A, KATNBL1, KBTBD3, KBTBD6, KBTBD7, KBTBD8, KCMF1, KCNG3, KCNH8, KCNK6, KCNN3, KCTD12, KCTD2, KDM4C, KEAP1, KHDC4, KIF13A, KIF16B, KIF1B, KIF24, KIFBP, KIR2DL2, KLF2, KLF4, KLF6, KLF9, KLHDC10, KLHDC8B, KLHL23, KLHL6, KLHL9, KMT5B, KNOP1, KRABD1, KRAS, KRIT1, KRT23, L2HGDH, L3MBTL1, LACC1, LACTB2, LARP1B, LARP4, LCMT2, LCORL, LDAH, LEAP2, LEPR, LGALS2, LGALSL, LIG4, LILRA1, LIMS3, LIN52, LINS1, LMBR1, LNX2, LOXL2, LRCH3, LRP8, LRRC1, LRRC25, LRRC70, LRRIQ3, LRTOMT, LSM11, LST1, LYPLA2, LYRM9, LYZ, MAFG, MAGED2, MANEA, MAP3K6, MAPDA, MAPK13, MAPRE2, MARCO, MAT2A, MBP, MCF2L, MCM6, MCM8, MDM2, MDM4, MEAK7, MED12L, MED20, MED23, MED9, METTL13, MFAP1, MFSD8, MGA, MGARP, MGAT4A, MIF4GD, MINDY1, MKKS, MKLN1, MLC1, MLEC, MLF1, MLYCD, MON2, MORN4, MORN5, MPIG6B, MRC1, MRPL50, MRPS11, MRPS30, MS4A6A, MT2A, MTAP, MTERF1, MTERF2, MTERF3, MTG2, MTHFD1L, MTHFR, MTMR10, MTNAP1, MYADM, MYLK, MYO1G, MYO3B, MYO5C, NAA30, NAB1, NABP1, NABP2, NACC2, NANOG, NAPEPLD, NAT1, NCBP1, NCR3, NCS1, NDFIP2, NDUFAF1, NDUFAF4, NEDD4L, NEK9, NFIX, NHLRC3, NIPA1, NIPSNAP3B, NKG7, NLN, NLRP12, NLRP3, NME8, NMNAT1, NMUR1, NOX1, NOXRED1, NRG1, NSUN3, NUDCD1, NUFIP2, NUP188, NUP42, NUP43, NUP50, NUP98, NUSAP1, NXPH4, OAS2, OGFOD1, OGFRL1, OIP5, OLIG1, OR2H1, ORC4, ORC5, OSGIN2, OSM, OSR2, OTUD1, OTUD5, OTUD6B, OXR1, P2RX5, P2RY13, PACS2, PAFAH2, PANK2, PAPOLG, PAQR8, PARD6B, PARP11, PARP14, PARS2, PBLD, PCSK5, PDE4D, PDE7A, PDE8B, PDP2, PEAK1, PELI1, PELO, PER1, PEX12, PGAP1, PGBD2, PGM3, PHC3, PHF23, PHOSPHO2-KLHL23, PHTF1, PHTF2, PIAS4, PIERCE2, PIGM, PIGN, PIK3CG, PIR, PITPNC1, PLAC8, PLEK, PLEKHG3, PLGLB1, PLK2, PLK4, PLPP5, PLPP6, PLTP, PMAIP1, PNOC, POLH, POLR1D, POLR1E, POLR2M, POP1, POPDC2, PPARA, PPFIBP2, PPIG, PPIL2, PPM1J, PPM1N, PPME1, PPP1R15A, PPP1R3B, PPP2R1B, PPP4R3B, PRAG1, PRAM1, PRB1, PRDM1, PREPL, PRF1, PRKAR1A, PROK2, PROSER2, PRPS2, PRR22, PRSS23, PSG11, PSME3, PTER, PTGDS, PTGR3, PTPRJ, PURA, PURB, PWWP2A, PXN, PYGL, QNG1, QPCTL, QSER1, RAB14, RAB22A, RAB23, RAB32, RAB39B, RAB3D, RAB3IP, RAB40C, RAB9B, RABGAP1L, RABIF, RABL2A, RABL3, RABL6, RACGAP1, RAD18, RAD23B, RAD50, RAD54B, RAE1, RANGAP1, RAPGEF2, RASAL1, RASGEF1B, RASGRP2, RAVER2, RBAK-RBAKDN, RBBP6, RBMS1, RBP7, RC3H2, RECK, RFESD, RFK, RFX2, RGL4, RGP1, RGS16, RGS18, RGS7BP, RHBDD1, RHEX, RIC3, RILPL1, RIMBP3, RLIG1, RMI1, RMND1, RNASE2, RNF121, RNF34, ROBO3, ROCK2, ROR1, RPGRIP1L, RPH3A, RPRD1A, RRAS2, RRM2, RRP1B, RSPH1, RSPH3, RTL10, RTTN, RUBCN, RUNDC1, S100A12, S100A4, S100A8, S100A9, S1PR5, SAMD4B, SAMHD1, SANBR, SAP18, SBDS, SC5D, SCAMP1, SCNN1B, SDCBP, SDR16C5, SEC24A, SEC61A2, SECTM1, SEL1L3, SELENOK, SENP6, SEPHS1, SERPINA1, SESN3, SETD5, SETD6, SHQ1, SHROOM4, SIGLEC7, SIK3, SIKE1, SIPA1L1, SIRPG, SIRT4, SKIL, SLAIN2, SLC16A3, SLC17A5, SLC1A4, SLC1A5, SLC1A7, SLC22A16, SLC23A3, SLC24A4, SLC26A1, SLC26A2, SLC26A4, SLC29A2, SLC30A5, SLC30A6, SLC35A3, SLC35A5, SLC35D1, SLC35E4, SLC35G5, SLC39A9, SLC45A4, SLC8A1, SLC9B2, SLFNL1, SMARCA5, SMARCD3, SMIM13, SMURF2, SNN, SORT1, SOX12, SOX4, SP140L, SP3, SPAG9, SPARC, SPATA33, SPECC1, SPINT1, SPON2, SREK1IP1, SRSF1, SS18L1, SSBP1, SSH2, SSX2IP, STAG3, STAM2, STARD4, STING1, STIP1, STK35, STK38L, STRN, STXBP4, SUB1, SULT1B1, SUOX, SUPT6H, SYNCRIP, TAF3, TAF5L, TAGAP, TARS1, TBC1D2B, TBC1D9, TCAF2, TCEA3, TCFL5, TCP11L2, TENT5C, TEX14, THAP2, THAP8, THNSL1, TIMELESS, TINCR, TIPE2, TKTL2, TLE1, TLR1, TLR9, TMEM140, TMEM184C, TMEM245, TMEM259, TMEM35B, TMEM38A, TMEM41B, TMEM60, TMEM68, TMEM81, TMLHE, TMPRSS3, TMSB10, TMX4, TNFAIP1, TNFRSF19, TNFSF15, TNNC2, TNNT1, TNPO2, TP53RK, TPCN1, TPCN2, TRA2B, TRABD, TRAF7, TRIM10, TRIM13, TRIM32, TRIM38, TRMT10A, TRMT1L, TRMT61B, TSC22D3, TSLIG3A, TSPAN32, TTC33, TTC8, TTC9C, TTI1, TUBB1, TUBGCP4, TWSG1, TXNDC9, TYW3, UBA6, UBASH3B, UBE2J1, UBE2T, UBE2W, UBR4, UBTD2, UBXN2A, UEVLD, USH2A, USP31, USP47, USP7, UTP11, VCAN, VIL1, VN1R1, VPS29, VPS37A, VSIR, VTA1, VTI1A, VWA8, WDCP, WDR3, WDR5B, WDR89, YBX3, YIF1B, YIPF5, YIPF6, ZBED8, ZBED8L, ZBTB24, ZBTB9, ZC3H10, ZC3H8, ZCCHC2, ZCCHC7, ZDHHC9, ZFAND5, ZFP14, ZFP28, ZFP69B, ZFYVE16, ZFYVE9, ZKSCAN3, ZKSCAN5, ZKSCAN7, ZNF100, ZNF101, ZNF121, ZNF132, ZNF140, ZNF148, ZNF155, ZNF160, ZNF17, ZNF174, ZNF175, ZNF177, ZNF180, ZNF181, ZNF189, ZNF197, ZNF2, ZNF202, ZNF217, ZNF222, ZNF226, ZNF230, ZNF232, ZNF234, ZNF235, ZNF239, ZNF248, ZNF273, ZNF28, ZNF302, ZNF304, ZNF318, ZNF320, ZNF322, ZNF347, ZNF397, ZNF404, ZNF416, ZNF419, ZNF420, ZNF425, ZNF436, ZNF451, ZNF485, ZNF490, ZNF500, ZNF501, ZNF514, ZNF525, ZNF540, ZNF546, ZNF547, ZNF549, ZNF550, ZNF552, ZNF557, ZNF561, ZNF563, ZNF564, ZNF566, ZNF572, ZNF573, ZNF585A, ZNF585B, ZNF586, ZNF594, ZNF596, ZNF609, ZNF610, ZNF613, ZNF616, ZNF641, ZNF653, ZNF681, ZNF684, ZNF691, ZNF70, ZNF701, ZNF738, ZNF772, ZNF778, ZNF780A, ZNF785, ZNF79, ZNF799, ZNF800, ZNF823, ZNF879, ZNF93, ZNG1E, ZSCAN22, ZSWIM3

Column: pone.0109533.s008.xls-Table_S5-Table_S5_Novel_and_previously_known_IL-4_targets_in_diverse_cell_types_with_references_among_the_IL-4_targets_identified_in_CLL_and_NBC_in_the_present_study
Caption: some lymphoma subtypes [29], and other non B cell types (see additional references in **Table S5**)  Novel and previously known IL-4 targets in diverse cell types (with references) among the IL-4 targets identified in CLL and NBC in the present study. (XLS)  Click here for additional data file
Genes (216): ABCA1, ABCC8, ABCG1, ADAP2, AKAP4, ALOX5, AMIGO2, ANKRD33B, AP1B1, APBB2, APOL6, AQP11, ARHGAP18, ARHGEF17, ATP2B1, ATPAF1, AUH, BCL6, BDH2, BMAL2, C12orf76, C19orf33, C3orf18, CABIN1, CARD9, CASK, CASP10, CASP3, CCDC126, CCL17, CCN2, CCR2, CCR7, CD200R1, CD79B, CD83, CDC45, CDH1, CEACAM1, CEMIP2, CEP68, CFAP251, CHSY1, CISH, CLCN5, CLDN1, CLEC4A, CLMB, CXCR3, CYSLTR1, DACT3, DDX50, DIPK1A, DIPK1B, DLST, DNAAF11, DNAH7, DOCK10, EGR3, EIF2AK4, ENC1, ENPP1, EVI2A, FCGBP, FCRL2, FGR, FRY, GABRA3, GADD45B, GAS6, GCSAM, GFI1, GIT2, GNG2, GNG8, GPA33, HDIP1, HEMK1, HIPK2, HOMER2, HRH1, HS3ST1, HSBP1L1, HYCC1, ICAM1, ICOSLG, IGFBP4, IGSF3, IL2RA, IL4I1, IL4R, INSM1, IQSEC1, JMJD1C, JUN, KIF15, KLF10, KMO, LAPTM5, LILRB1, LILRB2, LIX1, LNPEP, LRP4, LRRC32, LRRFIP1, LRRN1, LY75, LY86, MACROD2, MAOA, MAPK14, MELTF, MFSD12, MGAT1, MKNK1, MNDA, MYO5C, NABP1, NCF2, NECAP2, NETO1, NFIL3, NFKBIZ, NGEF, NIPA1, NR4A2, NR4A3, OCEL1, ORC6, OTUD6B, PALLD, PALM2AKAP2, PEG10, PFKFB2, PFKP, PHEX, PHF20L1, PIGR, PLD6, PLEK2, POU2AF1, PPFIA3, PPM1K, PRDM15, QSOX1, RAB30, RAB3B, RASGEF1B, RASL10A, RCSD1, RGS11, RGS2, RIPOR2, RMI2, RNF125, RNF19A, RNF34, RPS6KA2, RPS6KA5, RRAGD, SCN4A, SERP1, SGSH, SIDT1, SIGLEC10, SLA, SLC24A3, SLC26A11, SLC26A4, SLC2A5, SLC30A4, SLC37A3, SLC39A8, SLC41A1, SLC47A1, SLC5A12, SNX8, SOAT1, SOCS1, SPAG1, SPINT2, SREBF1, ST8SIA4, STAMBPL1, STK17B, SUSD2, TAMALIN, TBC1D8, TBXAS1, TCF7, TESMIN, TGM2, TKTL1, TLR10, TLR7, TMEM273, TMEM71, TMTC4, TMX4, TREML2, TRPM4, VAV2, VDR, VMP1, VSIG10L, WDFY4, WHRN, WNT11, WNT5B, XBP1, ZBTB8A, ZC3HAV1L, ZNF107, ZNF443, ZNF680
